Paper: PMC6868471 (part 3 of 3)
Source: Rummagene, which extracts columns of genes from supplementary tables. Genes are given as human symbols even where the study used another organism, and not in the table's order.

Column: DB190204SupplementaryData2.xlsx-Figure_5E_F-Symbol
Caption: Supplementary Excel File 1
Genes (250): ZAP70, DUSP2, CLEC4E, FBXO32, IL1B, NFKBIZ, LY9, TLR2, NLRP3, SLAMF7, PCED1B, CYBB, TMEM178B, TNFRSF13C, HCK, GPR15, BRCA2, TREM2, CYP2S1, TMEM154, ANLN, HPSE, ADAMTS1, TNFSF10, ALOX15, FPR1, GNLY, LIF, CLEC4F, C5AR1, PTPN22, E2F8, FCGR2A, JUNB, PLEK, CSF3R, IL1RN, GFI1, FCHO1, DYNLT4, CSTA, PRR11, TLR7, CST7, GPR141, THEMIS2, ST8SIA4, NCKAP1L, RAC2, BIRC3, CD84, ITGB2, OSCAR, TNFSF9, CTLA4, CD37, ITGAM, CLC, CXCL8, RUNX1, PLK3, IKBIP, PIK3CG, IRF8, VMP1, CARD11, ADAMTS4, TLR8, SELPLG, WAS, SLC2A3, PSTPIP1, EGR1, EGR2, DLGAP1, LAPTM5, TASL, ARRDC2, FXYD5, OSM, FMNL1, C11orf21, BCL2A1, PHLDA2, CCL8, GJA1, MEFV, EMB, CD3G, BCL3, KLHL6, SLAMF6, IL7R, TOP2A, IL18R1, KLRD1, MYO1F, C11orf96, TNFAIP3, RTN1, CCN1, NFKBID, APOBR, CLEC5A, ANXA3, XCR1, UHRF1, PATL2, S100A8, GBP5, LRRC18, CCL2, DOCK2, ADGRE3, SELE, CCR6, DOCK10, CLEC2B, TMEM156, FOSL2, THEMIS, CEACAM4, PLA2G2D, IL18RAP, ITGAL, MYO1G, GEM, LSP1, RGS1, MCL1, PTPRC, LILRB2, BIN2, GBP2, CD3E, TCL1A, GPR183, FYB1, PLAUR, MAFF, LYZ, CD96, INPP5D, ADAMDEC1, FGF7, CEACAM3, JUN, PRDM1, SIGLEC10, PARVG, CYSLTR1, DTHD1, COL11A1, SLCO5A1, ZSWIM4, THBD, SERPINE1, EGR3, ELF3, PTP4A3, ITGA4, CCL4, PTTG1, SPI1, CD86, BACH2, TTC24, MYC, FCGR3A, FCN1, CTSS, ASPM, PDE4B, LILRB3, ICOS, MILR1, KCNB2, SCML4, RRAD, PSTPIP2, FCGR2B, CXCR4, GPR34, PARP15, ACSM1, SLC4A10, PLCB4, CD300LB, CCDC88B, MNDA, CD207, TRAF1, EDN2, CD69, ICAM1, TREM1, S1PR5, VCAM1, CYTIP, IL6, TAGAP, DUSP6, CENPF, ARHGAP11A, VNN2, HSPA6, S100A9, PLAC8, CLEC4A, ITK, CD70, ATP8B3, DUSP10, CXCL2, GPR174, RETN, GNG4, RGS10, KLF6, CD53, FOS, EVI2B, FGR, MMP9, ARL4C, IL2RG, GPR37, ZC3H12A, TLR6, CD300E, LCP1, CH25H, MYADM, BTG2, APBB1IP, CXCL1, TLR1, ITGAX, FPR3, CCL20, P2RY13, MYBL1, SELL, TNFRSF9, CCL3, SOCS3, LAMP3, TGM2, GDF15, RASD1

Column: DB190204SupplementaryData3.xlsx-gene_data_correlate_with_eGFR_M-Symbol
Caption: Supplementary Excel File 2
Genes (528): BMAL2, TTC39C, SLC16A7, ARL4C, KCNIP1, KCNJ8, C2CD2, PYY, PTEN, APOBEC3G, ALOX5AP, TGFBI, IVD, LAMA4, IKZF1, RASSF2, MACC1, IFITM3, ATL3, INSR, B3GLCT, GLT8D2, DOCK11, SVEP1, EVI2A, MDK, TAGLN2, NNMT, ST8SIA4, CLPTM1, MET, GLIPR1, SETD7, ITGB8, MGP, TREM2, TGFBR3, SNX20, CD1C, KCNT2, IKZF3, IL2RG, PIK3R6, CFAP54, ABTB3, MLXIPL, FAP, PORCN, CD53, FPR3, PRICKLE1, MSC, QPCT, PLEKHA4, FSTL3, FOLR2, ELOA2, LY86, ACTR3, SEL1L3, TMEM161A, VSIG4, TIMP1, HOPX, C3, ATP2B4, LAMA3, BTN2A2, PAK3, EEIG2, SGSM1, OXGR1, VCAM1, PTPN22, THRB, PFN1, DYRK2, SACS, CD1D, MSL3, IHH, DDX39A, PPM1M, EDAR, ALDH1A3, TMEM178B, RGS10, BBC3, FLRT2, FKBP11, EPB41L4B, TUBA1A, CD163L1, UGCG, SUSD2, AKAP12, GZMA, TOM1, JCHAIN, ACBD4, ATP8B2, CTSK, SPATA25, OXER1, HOOK2, KCNJ3, WFDC2, GPR26, TREH, INHBA, ACSM1, IFNAR2, SLC16A11, AKAP13, ESRP2, TPSAB1, MSR1, CLPB, PLTP, TWF2, PRR11, F11, CAPZA1, PALM, H2AC17, LAX1, HSH2D, NECAP2, MS4A4A, CCND2, BIRC3, NCK1, RAB31, YWHAH, ASPHD1, PTGFRN, FCER1G, PARP8, PRMT2, PRR14L, LUM, ALDH1L2, L2HGDH, SLC37A2, LEPROT, ADAM19, IL1R1, FLRT1, TMEM143, BAIAP2, HELT, AFF3, ACTG1, IGLL5, CCDC80, CLEC10A, RNF145, WNT8B, SH2D2A, P2RY10, ADRB2, LPGAT1, FCRL5, GRIN2A, NCKAP1L, MAP4K4, IRF8, TAC1, FCGR2B, HDAC9, ARHGDIB, SLC19A2, SPIB, DOCK2, GCGR, LURAP1L, SMARCE1, CTSZ, TRIM38, PIK3CG, SLC40A1, FGF7, CD3D, SCRN1, FEZ1, UBE2H, IL10RA, EGF, PLEK, GGTA1, NIN, CD84, KRT222, LPAR1, CARD6, SULT1C4, RAC2, GFI1, TMEM200C, CORO1C, BAG4, CD63, SHOC1, PEAK1, NAGS, GLIPR2, RAB11FIP5, LHFPL6, CCL2, MYBL2, C3AR1, TRANK1, SLC23A3, CCDC50, KCNA3, RUBCNL, IL32, FXYD5, TUBB3, CD3E, STARD8, DLGAP1, HGF, AFF2, WBP1L, HES2, SP140, BATF3, ARPC2, IQSEC2, TMPRSS2, ENTPD4, REG1A, SHPK, DNAAF8, GRHL1, CYRIA, ANXA2, DUSP9, RFX5, REG3G, HDAC6, TMSB4X, PLA2G7, MMP7, TTLL7, DCLK1, SLC9A3, CD300LF, CCDC85C, GAD1, UBE2J1, CD44, EPB41L2, GNB1, DTNA, CDH6, GZMK, CD244, AMOTL1, FUS, LILRA4, RND3, FHL2, STARD5, DIP2B, JAML, TMSB10, SS18L1, SLC26A1, CD2, ZGPAT, GPR55, RBPMS2, OLIG2, SH2D1A, TUBA1B, OLIG1, IGFBP7, MTCL3, CCR5, SLC26A6, TLR6, PLP2, TMEM184A, APBB1IP, FCHSD2, NMI, MPEG1, SLC5A11, HCLS1, GNG2, DNASE1, LSP1, CD86, HTR7, CCL21, RGS4, CACNB2, GXYLT2, GUCY1A1, LAT2, CASP1, ISG20, CYBB, MBLAC2, SHANK2, TRPV4, TMEM273, RC3H2, CNRIP1, NUGGC, HAVCR1, PKP2, PEA15, S100A10, CD180, VAV1, B2M, SASH3, RHOH, OTULINL, ANKRD24, AGO4, ZNF747, ZBP1, NAV3, PRR5, PLIN5, BTK, MACROH2A1, SYT11, ABCA12, QTMAN, CXCL6, HDC, LTF, PRKCZ, RBM3, FRMD3, LAMC2, CMTM2, PLB1, KCNG3, RAP2B, AHNAK2, SYDE2, SERPINB1, GALNT5, CPPED1, ZNF462, MILR1, FAS, TM6SF1, ABCA1, TNFRSF18, SIT1, ZNF839, POU2AF1, BMP2K, FUT4, H2BC12, BCAT1, LILRB4, SLC6A12, CD163, CAPZB, DSE, CASP4, RAC1, ESRRG, LUC7L2, TKFC, CNNM2, RBFOX2, RNASET2, CD74, C1QA, TNFAIP8, MAP7D3, DERL3, EPN3, COL6A5, NAGK, MRAS, PDP2, MYO5A, MZB1, CYBRD1, RNASE6, CHI3L2, MS4A6A, KIAA0930, MISP3, SPHK2, TYROBP, FSTL1, HCST, IRF4, CA13, KLRB1, ADAMDEC1, SLC67A1, PSD3, MYPOP, PITPNM3, EBI3, ARPC1B, CEACAM21, BSND, TMEM54, CCR2, NABP1, C1orf216, AKAP19, SBSPON, RNASE1, C1QB, AHNAK, KCTD8, KLHL6, ARMH4, TFAP2A, LAIR1, CD48, LAPTM5, DHODH, GALNT1, LY9, PDLIM4, WNT2B, PDLIM1, MARCKSL1, VCAN, KHNYN, ST3GAL5, TINCR, SIGLEC6, NT5DC3, FAAH, SIGLEC8, TNS4, FAM234B, BLM, C1S, MS4A7, PRRX1, MACF1, SRPX, SVIL, VIM, PUS10, SLC22A4, IL7, GM2A, FCER1A, TMED10, CXCL1, NELL1, LRRC46, MUC4, FAM110B, MRC1, DLAT, NBPF15, FIGNL2, COL8A1, LHFPL2, EHD1, HSPA12A, GPX8, SCML4, PANX2, CASP3, SEMA3B, ANXA5, TOP2A, MAPRE3, ETV6, CNPY3, TMEM25, TPM4, MTHFD2, CD79A, ARHGAP15, EMP3, PARD6B, ZMYND10, ANXA1, TPSB2, LHFPL3, PDE5A, DIPK1B, IGFLR1, TIPE2, AKAP1, PDLIM5, SLC9A9, UBE2I, CST3, SPON2, DEF6, SLC9B2, OPCML, PARVG, STAMBPL1, ADAMTS17, NLRP3, UBE2Q2, SMYD2, C1QC, AKR7L, B4GALNT3, VOPP1, SLAMF7, CAMK2A, RHOA, STK39, NLGN4X, TLR7, EMB, MPZL1, CPA3, CTSS, CEL, HOXD4, CXCL16, HTR1B
